Paper: PMC7495143
Source: Rummagene, which extracts columns of genes from supplementary tables. Genes are given as human symbols even where the study used another organism, and not in the table's order.

Column: Data_Sheet_1.docx-4-Gene
Caption: compared to that observed at 7 days (Figure 1B). All parameters are shown in **Table S1**  Click here for additional data file
Genes (17): TLR4 NCR2 FOXP3 CCL22 KLRK1 TGFB1 CLDN4 GAPDH IL6 IL13 IL2 NCR1 TJP1 IL10 CRP OCLN IL18
